Paper: PMC11590812
Source: Rummagene, which extracts columns of genes from supplementary tables. Genes are given as human symbols even where the study used another organism, and not in the table's order.

Column: jitc-12-11-s002.docx-0-Gene_symbol
Genes (15): ACSL3, ACSL4, DHODH, FTH1, FTL, GAPDH, GPX4, HMOX1, JUN, PTGS2, SLC11A2, SLC40A1, SLC7A11, STEAP3, TFRC
